Paper: PMC9243087 (part 3 of 3)
Source: Rummagene, which extracts columns of genes from supplementary tables. Genes are given as human symbols even where the study used another organism, and not in the table's order.

Column: 41467_2022_31430_MOESM4_ESM.xlsx-compile-Gene_Name
Caption: As part of the MMRF molecular profiling initiative, a consecutive series of 76**2**  Supplementary Data 2
Genes (1644): ABCA1, ABCB1, ABCB11, ABCB4, ABCC1, ABCC2, ABCG1, ABCG2, ABI1, ABL1, ABL2, ABRAXAS1, ACE, ACSL6, ACTA2, ACTC1, ACVR1, ACVR1B, ACVR2A, ACVR2B, ADAM17, ADAMTS20, ADGRA2, ADGRB3, ADGRL2, ADGRL3, ADRB1, ADRB2, AFF1, AFF2, AFF3, AHR, AIP, AJUBA, AKAP9, AKT1, AKT2, AKT3, ALK, ALKBH6, ALOX12B, ALOX5, AMER1, APC, APEX1, APH1A, APOA1, APOB, AR, ARAF, AREG, ARFRP1, ARHGAP10, ARHGAP26, ARHGAP35, ARID1A, ARID1B, ARID2, ARID5B, ARNT, ARNT2, ARPC1A, ARPC1B, ARX, ASCL1, ASCL2, ASCL3, ASCL4, ASCL5, ASH1L, ASH2L, ASPSCR1, ASXL1, ASXL2, ASXL3, ATAD2, ATAD2B, ATM, ATR, ATRX, AURKA, AURKB, AURKC, AXIN1, AXIN2, AXL, B2M, BABAM1, BACH1, BACH2, BAG4, BAP1, BARD1, BAX, BAZ1A, BAZ1B, BAZ2A, BAZ2B, BBC3, BCAR3, BCL10, BCL11A, BCL11B, BCL2A1, BCL2L1, BCL2L11, BCL2L2, BCL3, BCL6, BCL7A, BCL9, BCOR, BCORL1, BCR, BDNF, BID, BIRC2, BIRC3, BIRC5, BLK, BLM, BLNK, BMI1, BMPR1A, BMPR1B, BMX, BPTF, BRAF, BRCA1, BRCA2, BRD1, BRD2, BRD3, BRD4, BRD7, BRD8, BRD9, BRDT, BRIP1, BRPF1, BRPF3, BRWD1, BRWD3, BTC, BTG1, BTG2, BTG3, BTK, BTRC, BUB1, BUB1B, BUB3, CACNA1C, CACNA1S, CACNB2, CADM2, CALR, CAMTA1, CAPRIN2, CARD10, CARD11, CARD6, CARD8, CARM1, CASP8, CBFA2T2, CBFA2T3, CBFB, CBL, CBLB, CBLC, CBX2, CBX3, CBX4, CBX5, CBX6, CBX7, CBX8, CCDC6, CCN4, CCNB3, CCND1, CCND2, CCND3, CCNE1, CCNE2, CCNL1, CD1D, CD22, CD274, CD276, CD28, CD40, CD40LG, CD44, CD70, CD79A, CD79B, CD80, CD86, CDC14A, CDC20, CDC25A, CDC25B, CDC25C, CDC6, CDC73, CDH1, CDH10, CDH11, CDH2, CDH20, CDH3, CDH5, CDH7, CDK1, CDK10, CDK11A, CDK11B, CDK12, CDK13, CDK14, CDK15, CDK16, CDK17, CDK18, CDK19, CDK2, CDK20, CDK3, CDK4, CDK5, CDK6, CDK7, CDK8, CDK9, CDKN1A, CDKN1B, CDKN1C, CDKN2A, CDKN2B, CDKN2C, CDX1, CDX2, CEBPA, CEBPB, CEBPE, CEBPG, CEBPZ, CECR2, CENPE, CES1, CES2, CHD1, CHD1L, CHD2, CHD3, CHD4, CHD5, CHD6, CHD7, CHD9, CHEK1, CHEK2, CHIC1, CHIC2, CHUK, CIC, CIITA, CILK1, CKS1B, CKS2, CLIP1, CMPK1, CNKSR1, CNOT3, CNTFR, COL3A1, COPS3, CRBN, CREB1, CREB3L1, CREB3L2, CREB3L4, CREBBP, CRKL, CRLF2, CRTC1, CRTC2, CRTC3, CSF1, CSF1R, CSF2RA, CSF2RB, CSF3R, CSK, CSNK1D, CSNK1E, CTCF, CTCFL, CTNNA1, CTNNA2, CTNNA3, CTNNB1, CTNND1, CTSD, CTSL, CTSS, CUL3, CUL4A, CUL4B, CUX1, CYLD, CYP17A1, CYP1A2, CYP21A2, CYP2A6, CYP2B6, CYP2C19, CYP2C8, CYP2C9, CYP2D6, CYP2J2, CYP2R1, CYP3A4, CYP3A5, CYP4F2, DACH1, DACH2, DAXX, DBH, DCC, DCUN1D1, DCUN1D2, DDB2, DDIT3, DDR1, DDR2, DDX3X, DDX5, DDX6, DEK, DHFR, DHH, DIAPH1, DIAPH2, DIAPH3, DICER1, DIRAS3, DIS3, DMXL1, DNM2, DNMT1, DNMT3A, DNMT3B, DNMT3L, DOCK2, DOT1L, DPYD, DRD1, DRD2, DSC2, DSG2, DSP, DUSP22, DVL1, DVL2, DVL3, DYRK2, E2F1, E2F3, E2F5, E2F6, E2F7, EBF1, ECT2L, EED, EGF, EGFR, EGR1, EGR2, EHF, EHMT1, EHMT2, EIF1AX, ELANE, ELF1, ELF2, ELF3, ELF4, ELF5, ELK1, ELK3, ELK4, ELP1, ELP3, EML4, EMSY, EP300, EPCAM, EPGN, EPHA1, EPHA2, EPHA3, EPHA4, EPHA5, EPHA6, EPHA7, EPHA8, EPHB1, EPHB2, EPHB3, EPHB4, EPHB6, EPOR, ERBB2, ERBB3, ERBB4, ERCC1, ERCC2, ERCC3, ERCC4, ERCC5, EREG, ERF, ERG, ESCO1, ESCO2, ESPL1, ESR1, ESR2, ESRRA, ETS1, ETS2, ETV1, ETV2, ETV3, ETV3L, ETV4, ETV5, ETV6, ETV7, EWSR1, EXT1, EXT2, EXTL1, EZH1, EZH2, FADD, FANCA, FANCB, FANCC, FANCD2, FANCE, FANCF, FANCG, FANCI, FANCL, FANCM, FAS, FASLG, FAT1, FAT2, FAT3, FAT4, FBN1, FBXO11, FBXO8, FBXW11, FBXW7, FEN1, FER, FES, FEV, FGF1, FGF10, FGF12, FGF13, FGF14, FGF16, FGF17, FGF19, FGF2, FGF20, FGF21, FGF22, FGF23, FGF3, FGF4, FGF5, FGF6, FGF7, FGF8, FGF9, FGFR1, FGFR2, FGFR3, FGFR4, FGR, FH, FHIT, FKBP10, FKBP5, FKBP9, FLCN, FLG, FLI1, FLT1, FLT3, FLT3LG, FLT4, FOLH1, FOS, FOSB, FOSL1, FOSL2, FOXA1, FOXA2, FOXA3, FOXG1, FOXL1, FOXL2, FOXM1, FOXN3, FOXO1, FOXO3, FOXO4, FOXP1, FOXP2, FOXP3, FOXP4, FOXQ1, FRK, FRS2, FRS3, FSHR, FUBP1, FUS, FYN, FZR1, G6PC3, G6PD, GAB1, GAB2, GABPA, GALNT12, GATA2, GATA3, GATA5, GATA6, GDNF, GFI1, GFI1B, GGCX, GHR, GID4, GLCCI1, GLI1, GLI2, GLI3, GLIS1, GLIS2, GLIS3, GNA11, GNA13, GNAQ, GNAS, GNRHR, GOT1, GPC3, GPC5, GPS2, GRB10, GRB2, GRB7, GRIN2A, GRK4, GRK5, GRM3, GRM8, GSK3A, GSK3B, GSTT1, GTPBP4, GUCY1A2, H1-4, H3-3A, H3C2, H4C5, HAX1, HBEGF, HCK, HDAC1, HDAC10, HDAC11, HDAC2, HDAC3, HDAC4, HDAC5, HDAC6, HDAC7, HDAC8, HDAC9, HDGF, HDGFL3, HELLS, HES1, HES2, HEY1, HEY2, HGF, HIF1A, HIF1AN, HLF, HLTF, HMGA1, HMGA2, HMGCR, HNF1A, HNF1B, HNRNPA3, HOXA10, HOXA11, HOXA13, HOXA3, HOXB13, HOXB3, HOXC10, HOXC11, HOXC13, HOXD10, HOXD11, HOXD13, HOXD3, HOXD4, HR, HRAS, HSD11B2, HSD3B1, HSP90AA1, HSP90AB1, HSPBAP1, HTR1A, HTR2A, ICOSLG, ID1, ID2, ID3, ID4, IDH1, IDH2, IFNLR1, IFT54, IGF1, IGF1R, IGF2, IGF2R, IHH, IKBIP, IKBKB, IKBKE, IKZF1, IKZF2, IKZF3, IL10RA, IL10RB, IL11RA, IL12RB1, IL12RB2, IL13RA1, IL15RA, IL17RA, IL17RB, IL17RC, IL18R1, IL18RAP, IL1R1, IL1R2, IL1RAP, IL20RA, IL20RB, IL21R, IL22RA1, IL22RA2, IL23R, IL2RB, IL3, IL3RA, IL4R, IL5RA, IL6R, IL6ST, IL7R, IL9R, ING1, ING4, INHBA, INPP4B, INSR, INSRR, INTS12, IQGAP1, IQGAP2, IQGAP3, IRAK1, IRF4, IRF5, IRF6, IRS1, IRS2, IRS4, ITK, ITPKB, JADE1, JAK1, JAK2, JAK3, JARID2, JAZF1, JMJD1C, JMJD4, JMJD6, JMJD7, JUN, JUNB, JUND, JUP, KAT2A, KAT2B, KAT5, KAT6A, KAT6B, KAT8, KCNH2, KCNJ5, KCNQ1, KDM1A, KDM1B, KDM2A, KDM2B, KDM3A, KDM3B, KDM4A, KDM4B, KDM4C, KDM4D, KDM5A, KDM5B, KDM5C, KDM5D, KDM6A, KDM6B, KDM7A, KDM8, KDR, KDSR, KEAP1, KEL, KHSRP, KIF1B, KIT, KITLG, KLF12, KLF4, KLF5, KLF6, KLF8, KMT2A, KMT2B, KMT2C, KMT2D, KMT2E, KMT5A, KMT5B, KMT5C, KRAS, LATS1, LATS2, LCK, LDB1, LDLR, LEF1, LEPR, LGR4, LGR5, LGR6, LHCGR, LIFR, LMNA, LMO1, LMO2, LMO7, LMTK1, LMTK2, LMTK3, LPP, LRP1B, LRP5, LRP6, LRRK2, LSM1, LTK, LYL1, LYN, LZTR1, MAD1L1, MAD2L1, MAF, MAFB, MAGED1, MAGI2, MAK, MALT1, MAML1, MAML2, MAML3, MAMLD1, MAOA, MAP2K1, MAP2K2, MAP2K3, MAP2K4, MAP2K5, MAP2K6, MAP2K7, MAP3K1, MAP3K10, MAP3K11, MAP3K12, MAP3K13, MAP3K14, MAP3K15, MAP3K19, MAP3K2, MAP3K3, MAP3K4, MAP3K5, MAP3K6, MAP3K7, MAP3K8, MAP3K9, MAP4, MAP4K1, MAP4K2, MAP4K3, MAP4K4, MAP4K5, MAPK1, MAPK10, MAPK11, MAPK13, MAPK14, MAPK15, MAPK3, MAPK4, MAPK6, MAPK7, MAPK8, MAPK9, MARCHF1, MAST1, MAST2, MATK, MAU2, MAX, MBD1, MBD3, MC1R, MCL1, MCPH1, MDM2, MDM4, MECOM, MED12, MED12L, MEF2B, MEN1, MERTK, MET, MGA, MGMT, MID1, MINK1, MIPOL1, MITF, MLF1, MLH1, MLH3, MLLT1, MLLT10, MLLT3, MLLT6, MLST8, MN1, MNX1, MOB1A, MOB1B, MOS, MPG, MPL, MRE11, MRTFA, MRTFB, MSH2, MSH3, MSH4, MSH6, MSI2, MST1, MST1R, MTAP, MTCP1, MTDH, MTOR, MUSK, MUTYH, MYB, MYBL1, MYBL2, MYBPC3, MYC, MYCL, MYCN, MYD88, MYH11, MYH7, MYL2, MYLK, MYOD1, NAB1, NAB2, NAT2, NBN, NCK1, NCK2, NCOA1, NCOA2, NCOA3, NCOA4, NCOR1, NCOR2, NCSTN, NDRG1, NEK1, NEK10, NEK11, NEK2, NEK3, NEK4, NEK5, NEK6, NEK7, NEK8, NEK9, NF1, NF2, NFATC1, NFATC2, NFATC3, NFATC4, NFE2L2, NFIA, NFIB, NFIC, NFIX, NFKB1, NFKB2, NFKBIA, NFKBIB, NFKBID, NFKBIE, NFKBIZ, NGF, NHP2, NIPBL, NKX2-1, NKX2-2, NKX2-3, NKX2-4, NKX2-5, NKX2-6, NKX2-8, NKX3-1, NKX3-2, NLRP1, NOD2, NONO, NOTCH1, NOTCH2, NOTCH3, NOTCH4, NPM1, NPR1, NQO1, NR0B1, NR3C1, NR3C2, NR4A1, NR4A2, NR4A3, NRAS, NRG1, NRG2, NRG3, NRG4, NRIP1, NRTN, NSD1, NSD2, NSD3, NT5C2, NTF3, NTF4, NTRK1, NTRK2, NTRK3, NUMB, NUMBL, NUP214, NUP93, NUP98, NUTM1, NUTM2A, NUTM2B, NUTM2F, NUTM2G, ODC1, OLIG2, OSMR, PAK1, PAK2, PAK3, PAK4, PAK5, PAK6, PALB2, PALLD, PARP1, PARP2, PARP4, PATZ1, PAX1, PAX2, PAX3, PAX4, PAX5, PAX6, PAX7, PAX8, PAX9, PAXIP1, PBRM1, PBX1, PBX2, PBX3, PBX4, PCBP1, PCSK9, PDCD1, PDCD1LG2, PDGFA, PDGFB, PDGFC, PDGFD, PDGFRA, PDGFRB, PDK1, PDPK1, PDS5A, PDS5B, PEAR1, PEG3, PGR, PHB1, PHF1, PHF2, PHF6, PHF8, PHIP, PHLPP1, PHLPP2, PHOX2A, PHOX2B, PICALM, PIK3C2A, PIK3C2B, PIK3C2G, PIK3C3, PIK3CA, PIK3CB, PIK3CD, PIK3CG, PIK3R1, PIK3R2, PIK3R3, PIK3R4, PIM1, PIM2, PIM3, PKHD1, PKP2, PLAG1, PLAGL1, PLAGL2, PLCG1, PLCG2, PLK1, PLK2, PLK3, PLK4, PML, PMS1, PMS2, PNRC1, POLD1, POLE, POR, POT1, POU2AF1, POU2F2, POU5F1, POU5F1B, POU5F2, POU6F1, POU6F2, PPARA, PPARD, PPARG, PPFIA1, PPM1D, PPP1R1C, PPP2R1A, PPP2R1B, PPP2R2B, PPP6C, PRCC, PRDM1, PRDM10, PRDM11, PRDM12, PRDM13, PRDM14, PRDM15, PRDM16, PRDM2, PRDM4, PRDM5, PRDM6, PRDM7, PRDM8, PRDM9, PREX2, PRF1, PRKACA, PRKACB, PRKAG2, PRKAR1A, PRKAR1B, PRKCI, PRKD1, PRKDC, PRKN, PRLR, PRMT1, PRMT2, PRMT3, PRMT5, PRMT6, PRMT7, PRMT8, PRPF6, PRRX1, PRRX2, PRSS1, PRSS3, PSEN1, PSEN2, PSIP1, PSPN, PTCH1, PTCH2, PTEN, PTGIS, PTGS1, PTGS2, PTK2, PTK2B, PTK6, PTK7, PTPN11, PTPN2, PTPN21, PTPN6, PTPRB, PTPRC, PTPRD, PTPRF, PTPRG, PTPRJ, PTPRK, PTPRM, PTPRQ, PTPRR, PTPRT, RAB23, RAB25, RABEP1, RAC1, RAC2, RAD21, RAD50, RAD51, RAD51AP1, RAD51B, RAD51C, RAD51D, RAD52, RAD54B, RAD54L, RAF1, RAP1GDS1, RARA, RARB, RARG, RASA1, RB1, RBM10, RBM14, RBM15, RBMX, RBMXL2, RBPJ, REC8, RECQL4, REL, RELA, RELB, RET, RHOA, RHOB, RHOH, RHOT1, RICTOR, RIPK1, RIPK2, RIPK3, RIPK4, RIT1, RNF213, RNF40, RNF43, ROBO2, ROCK1, ROCK2, ROR1, ROR2, ROS1, RPA1, RPL5, RPN1, RPS6KB1, RPS6KB2, RPTOR, RRM1, RSPO2, RSPO3, RUNX1, RUNX1T1, RUNX2, RUNX3, RUVBL1, RXRA, RYK, RYR1, RYR2, SAMD9, SAV1, SBDS, SCN5A, SDHA, SDHAF2, SDHB, SDHC, SDHD, SET, SETBP1, SETD1A, SETD1B, SETD2, SETD3, SETD4, SETD5, SETD6, SETD7, SETD9, SETDB1, SETDB2, SETMAR, SF1, SF3A1, SF3B1, SFPQ, SFRP1, SGK1, SGO1, SGO2, SH2B3, SH3GL1, SHB, SHC1, SHC2, SHC3, SHC4, SHH, SHOC2, SKI, SKIL, SKOR1, SKP2, SLC15A2, SLC19A1, SLC22A1, SLC22A2, SLC22A3, SLC22A6, SLC26A3, SLC47A1, SLC47A2, SLC6A3, SLC6A4, SLCO1A2, SLCO1B1, SLCO1B3, SLCO2B1, SLIT2, SLX4, SMAD1, SMAD2, SMAD3, SMAD4, SMAD5, SMAD6, SMAD7, SMAD9, SMARCA1, SMARCA2, SMARCA4, SMARCA5, SMARCB1, SMARCC1, SMARCD1, SMARCD2, SMARCD3, SMC1A, SMC1B, SMC2, SMC3, SMC4, SMC5, SMC6, SMCHD1, SMO, SMURF1, SMURF2, SMYD1, SMYD2, SMYD3, SMYD4, SMYD5, SOCS1, SOS1, SOS2, SOX1, SOX10, SOX17, SOX2, SOX21, SOX3, SOX8, SOX9, SP100, SP110, SP140, SP140L, SP3, SPDEF, SPEN, SPI1, SPIB, SPIC, SPOP, SPOPL, SPRED1, SPRED2, SPRED3, SPRY2, SPRY3, SRC, SRGAP3, SRMS, SRSF2, SS18, SS18L1, SSTR1, SSTR2, SSTR3, SSTR4, SSTR5, SSX1, SSX3, STAG1, STAG2, STARD3, STAT1, STAT2, STAT3, STAT4, STAT5A, STAT5B, STAT6, STK11, STK3, STK36, STK4, STYK1, SUFU, SULT1A1, SUV39H1, SUV39H2, SUZ12, SYK, SYNE1, TAF1, TAF15, TAF1L, TAL1, TAL2, TAOK1, TAOK2, TAOK3, TBC1D12, TBL1X, TBL1XR1, TBP, TBX18, TBX2, TBX22, TBX3, TBXAS1, TCF12, TCF3, TCF4, TCF7, TCF7L1, TCF7L2, TCL1A, TCL1B, TEAD1, TEAD2, TEAD3, TEAD4, TEC, TEF, TEK, TENM2, TENT5C, TERF1, TERT, TET1, TET2, TET3, TFE3, TFEB, TFEC, TFG, TGFB1, TGFB2, TGFBR1, TGFBR2, THPO, TIE1, TINF2, TLK1, TLK2, TLR1, TLR10, TLR2, TLR4, TLR5, TLR6, TLR7, TLR8, TLR9, TLX1, TLX2, TLX3, TMC6, TMC8, TMEM127, TMEM43, TMPRSS2, TNFAIP3, TNFRSF14, TNFRSF17, TNK1, TNK2, TNKS, TNKS2, TNNI3, TNNT2, TOP1, TOP2A, TOP2B, TP53, TP53BP1, TP63, TPM1, TPMT, TPTE, TPTE2, TRAF1, TRAF2, TRAF3, TRAF3IP2, TRAF3IP3, TRAF6, TRAF7, TRIB1, TRIB2, TRIB3, TRIM24, TRIM28, TRIM33, TRIM66, TRIO, TRRAP, TSC1, TSC2, TSHR, TSHZ3, TWIST2, TXK, TYK2, TYRO3, U2AF1, U2AF2, UBE2D1, UBE2D2, UBE4A, UBR5, UGT1A1, UGT1A4, UHRF1, UHRF2, USB1, USP9X, USP9Y, UTY, VAV1, VAV2, VAV3, VDR, VEGFA, VEGFB, VEGFC, VGLL1, VGLL2, VGLL3, VGLL4, VHLL, VKORC1, VTCN1, WAPL, WAS, WASL, WHR1, WIF1, WNK1, WNK2, WNK3, WNK4, WNT1, WNT10A, WNT10B, WNT11, WNT16, WNT2, WNT2B, WNT3, WNT3A, WNT4, WNT5B, WNT6, WNT7A, WNT8A, WNT8B, WNT9A, WNT9B, WRN, WT1, XBP1, XIAP, XIRP2, XPA, XPC, XPO1, XRCC2, YAP1, YEATS4, YES1, YWHAB, YWHAE, YWHAQ, YWHAZ, YY1, ZAP70, ZBTB16, ZBTB20, ZBTB33, ZBTB5, ZBTB7B, ZC3H12A, ZC3H12D, ZC3H7B, ZCCHC7, ZEB2, ZFHX3, ZMYM3, ZMYND11, ZMYND8, ZNF217, ZNF384, ZNF423, ZNF444, ZNF471, ZNF521, ZNF607, ZNF639, ZNF668, ZNF703, ZNF704, ZNF750, ZNRF3, ZRSR2

Column: 41467_2022_31430_MOESM4_ESM.xlsx-compile-Gene_ID
Caption: As part of the MMRF molecular profiling initiative, a consecutive series of 76**2**  Supplementary Data 2
Genes (1643): ABCA1, ABCB1, ABCB11, ABCB4, ABCC1, ABCC2, ABCG1, ABCG2, ABI1, ABL1, ABL2, ABRAXAS1, ACE, ACSL6, ACTA2, ACTC1, ACVR1, ACVR1B, ACVR2A, ACVR2B, ADAM17, ADAMTS20, ADGRA2, ADGRB3, ADGRL2, ADGRL3, ADRB1, ADRB2, AFF1, AFF2, AFF3, AHR, AIP, AJUBA, AKAP9, AKT1, AKT2, AKT3, ALK, ALKBH6, ALOX12B, ALOX5, AMER1, APC, APEX1, APH1A, APOA1, APOB, AR, ARAF, AREG, ARFRP1, ARHGAP10, ARHGAP26, ARHGAP35, ARID1A, ARID1B, ARID2, ARID5B, ARNT, ARNT2, ARPC1A, ARPC1B, ARX, ASCL1, ASCL2, ASCL3, ASCL4, ASCL5, ASH1L, ASH2L, ASPSCR1, ASXL1, ASXL2, ASXL3, ATAD2, ATAD2B, ATM, ATR, ATRX, AURKA, AURKB, AURKC, AXIN1, AXIN2, AXL, B2M, BABAM1, BACH1, BACH2, BAG4, BAP1, BARD1, BAX, BAZ1A, BAZ1B, BAZ2A, BAZ2B, BBC3, BCAR3, BCL10, BCL11A, BCL11B, BCL2A1, BCL2L1, BCL2L11, BCL2L2, BCL3, BCL6, BCL7A, BCL9, BCOR, BCORL1, BCR, BDNF, BID, BIRC2, BIRC3, BIRC5, BLK, BLM, BLNK, BMI1, BMPR1A, BMPR1B, BMX, BPTF, BRAF, BRCA1, BRCA2, BRD1, BRD2, BRD3, BRD4, BRD7, BRD8, BRD9, BRDT, BRIP1, BRPF1, BRPF3, BRWD1, BRWD3, BTC, BTG1, BTG2, BTG3, BTK, BTRC, BUB1, BUB1B, BUB3, CACNA1C, CACNA1S, CACNB2, CADM2, CALR, CAMTA1, CAPRIN2, CARD10, CARD11, CARD6, CARD8, CARM1, CASP8, CBFA2T2, CBFA2T3, CBFB, CBL, CBLB, CBLC, CBX2, CBX3, CBX4, CBX5, CBX6, CBX7, CBX8, CCDC6, CCN4, CCNB3, CCND1, CCND2, CCND3, CCNE1, CCNE2, CCNL1, CD1D, CD22, CD274, CD276, CD28, CD40, CD40LG, CD44, CD70, CD79A, CD79B, CD80, CD86, CDC14A, CDC20, CDC25A, CDC25B, CDC25C, CDC6, CDC73, CDH1, CDH10, CDH11, CDH2, CDH20, CDH3, CDH5, CDH7, CDK1, CDK10, CDK11A, CDK11B, CDK12, CDK13, CDK14, CDK15, CDK16, CDK17, CDK18, CDK19, CDK2, CDK20, CDK3, CDK4, CDK5, CDK6, CDK7, CDK8, CDK9, CDKN1A, CDKN1B, CDKN1C, CDKN2A, CDKN2B, CDKN2C, CDX1, CDX2, CEBPA, CEBPB, CEBPE, CEBPG, CEBPZ, CECR2, CENPE, CES1, CES2, CHD1, CHD1L, CHD2, CHD3, CHD4, CHD5, CHD6, CHD7, CHD9, CHEK1, CHEK2, CHIC1, CHIC2, CHUK, CIC, CIITA, CILK1, CKS1B, CKS2, CLIP1, CMPK1, CNKSR1, CNOT3, CNTFR, COL3A1, COPS3, CRBN, CREB1, CREB3L1, CREB3L2, CREB3L4, CREBBP, CRKL, CRLF2, CRTC1, CRTC2, CRTC3, CSF1, CSF1R, CSF2RA, CSF2RB, CSF3R, CSK, CSNK1D, CSNK1E, CTCF, CTCFL, CTNNA1, CTNNA2, CTNNA3, CTNNB1, CTNND1, CTSD, CTSL, CTSS, CUL3, CUL4A, CUL4B, CUX1, CYLD, CYP17A1, CYP1A2, CYP21A2, CYP2A6, CYP2B6, CYP2C19, CYP2C8, CYP2C9, CYP2D6, CYP2J2, CYP2R1, CYP3A4, CYP3A5, CYP4F2, DACH1, DACH2, DAXX, DBH, DCC, DCUN1D1, DCUN1D2, DDB2, DDIT3, DDR1, DDR2, DDX3X, DDX5, DDX6, DEK, DHFR, DHH, DIAPH1, DIAPH2, DIAPH3, DICER1, DIRAS3, DIS3, DMXL1, DNM2, DNMT1, DNMT3A, DNMT3B, DNMT3L, DOCK2, DOT1L, DPYD, DRD1, DRD2, DSC2, DSG2, DSP, DUSP22, DVL1, DVL2, DVL3, DYRK2, E2F1, E2F3, E2F5, E2F6, E2F7, EBF1, ECT2L, EED, EGF, EGFR, EGR1, EGR2, EHF, EHMT1, EHMT2, EIF1AX, ELANE, ELF1, ELF2, ELF3, ELF4, ELF5, ELK1, ELK3, ELK4, ELP1, ELP3, EML4, EMSY, EP300, EPCAM, EPGN, EPHA1, EPHA2, EPHA3, EPHA4, EPHA5, EPHA6, EPHA7, EPHA8, EPHB1, EPHB2, EPHB3, EPHB4, EPHB6, EPOR, ERBB2, ERBB3, ERBB4, ERCC1, ERCC2, ERCC3, ERCC4, ERCC5, EREG, ERF, ERG, ESCO1, ESCO2, ESPL1, ESR1, ESR2, ESRRA, ETS1, ETS2, ETV1, ETV2, ETV3, ETV3L, ETV4, ETV5, ETV6, ETV7, EWSR1, EXT1, EXT2, EXTL1, EZH1, EZH2, FADD, FANCA, FANCB, FANCC, FANCD2, FANCE, FANCF, FANCG, FANCI, FANCL, FANCM, FAS, FASLG, FAT1, FAT2, FAT3, FAT4, FBN1, FBXO11, FBXO8, FBXW11, FBXW7, FEN1, FER, FES, FEV, FGF1, FGF10, FGF12, FGF13, FGF14, FGF16, FGF17, FGF19, FGF2, FGF20, FGF21, FGF22, FGF23, FGF3, FGF4, FGF5, FGF6, FGF7, FGF8, FGF9, FGFR1, FGFR2, FGFR3, FGFR4, FGR, FH, FHIT, FKBP10, FKBP5, FKBP9, FLCN, FLG, FLI1, FLT1, FLT3, FLT3LG, FLT4, FOLH1, FOS, FOSB, FOSL1, FOSL2, FOXA1, FOXA2, FOXA3, FOXG1, FOXL1, FOXL2, FOXM1, FOXN3, FOXO1, FOXO3, FOXO4, FOXP1, FOXP2, FOXP3, FOXP4, FOXQ1, FRK, FRS2, FRS3, FSHR, FUBP1, FUS, FYN, FZR1, G6PC3, G6PD, GAB1, GAB2, GABPA, GALNT12, GATA2, GATA3, GATA5, GATA6, GDNF, GFI1, GFI1B, GGCX, GHR, GID4, GLCCI1, GLI1, GLI2, GLI3, GLIS1, GLIS2, GLIS3, GNA11, GNA13, GNAQ, GNAS, GNRHR, GOT1, GPC3, GPC5, GPS2, GRB10, GRB2, GRB7, GRIN2A, GRK4, GRK5, GRM3, GRM8, GSK3A, GSK3B, GSTT1, GTPBP4, GUCY1A2, H1-4, H3-3A, H3C2, H4C5, HAX1, HBEGF, HCK, HDAC1, HDAC10, HDAC11, HDAC2, HDAC3, HDAC4, HDAC5, HDAC6, HDAC7, HDAC8, HDAC9, HDGF, HDGFL3, HELLS, HES1, HES2, HEY1, HEY2, HGF, HIF1A, HIF1AN, HLF, HLTF, HMGA1, HMGA2, HMGCR, HNF1A, HNF1B, HNRNPA3, HOXA10, HOXA11, HOXA13, HOXA3, HOXB13, HOXB3, HOXC10, HOXC11, HOXC13, HOXD10, HOXD11, HOXD13, HOXD3, HOXD4, HR, HRAS, HSD11B2, HSD3B1, HSP90AA1, HSP90AB1, HSPBAP1, HTR1A, HTR2A, ICOSLG, ID1, ID2, ID3, ID4, IDH1, IDH2, IFNLR1, IFT54, IGF1, IGF1R, IGF2, IGF2R, IHH, IKBIP, IKBKB, IKBKE, IKZF1, IKZF2, IKZF3, IL10RA, IL10RB, IL11RA, IL12RB1, IL12RB2, IL13RA1, IL15RA, IL17RA, IL17RB, IL17RC, IL18R1, IL18RAP, IL1R1, IL1R2, IL1RAP, IL20RA, IL20RB, IL21R, IL22RA1, IL22RA2, IL23R, IL2RB, IL3, IL3RA, IL4R, IL5RA, IL6R, IL6ST, IL7R, IL9R, ING1, ING4, INHBA, INPP4B, INSR, INSRR, INTS12, IQGAP1, IQGAP2, IQGAP3, IRAK1, IRF4, IRF5, IRF6, IRS1, IRS2, IRS4, ITK, ITPKB, JADE1, JAK1, JAK2, JAK3, JARID2, JAZF1, JMJD1C, JMJD4, JMJD6, JMJD7, JUN, JUNB, JUND, JUP, KAT2A, KAT2B, KAT5, KAT6A, KAT6B, KAT8, KCNH2, KCNJ5, KCNQ1, KDM1A, KDM1B, KDM2A, KDM2B, KDM3A, KDM3B, KDM4A, KDM4B, KDM4C, KDM4D, KDM5A, KDM5B, KDM5C, KDM5D, KDM6A, KDM6B, KDM7A, KDM8, KDR, KDSR, KEAP1, KEL, KHSRP, KIF1B, KIT, KITLG, KLF12, KLF4, KLF5, KLF6, KLF8, KMT2A, KMT2B, KMT2C, KMT2D, KMT2E, KMT5A, KMT5B, KMT5C, KRAS, LATS1, LATS2, LCK, LDB1, LDLR, LEF1, LEPR, LGR4, LGR5, LGR6, LHCGR, LIFR, LMNA, LMO1, LMO2, LMO7, LMTK1, LMTK2, LMTK3, LPP, LRP1B, LRP5, LRP6, LRRK2, LSM1, LTK, LYL1, LYN, LZTR1, MAD1L1, MAD2L1, MAF, MAFB, MAGED1, MAGI2, MAK, MALT1, MAML1, MAML2, MAML3, MAMLD1, MAOA, MAP2K1, MAP2K2, MAP2K3, MAP2K4, MAP2K5, MAP2K6, MAP2K7, MAP3K1, MAP3K10, MAP3K11, MAP3K12, MAP3K13, MAP3K14, MAP3K15, MAP3K19, MAP3K2, MAP3K3, MAP3K4, MAP3K5, MAP3K6, MAP3K7, MAP3K8, MAP3K9, MAP4, MAP4K1, MAP4K2, MAP4K3, MAP4K4, MAP4K5, MAPK1, MAPK10, MAPK11, MAPK13, MAPK14, MAPK15, MAPK3, MAPK4, MAPK6, MAPK7, MAPK8, MAPK9, MARCHF1, MAST1, MAST2, MATK, MAU2, MAX, MBD1, MBD3, MC1R, MCL1, MCPH1, MDM2, MDM4, MECOM, MED12, MED12L, MEF2B, MEN1, MERTK, MET, MGA, MGMT, MID1, MINK1, MIPOL1, MITF, MLF1, MLH1, MLH3, MLLT1, MLLT10, MLLT3, MLLT6, MLST8, MN1, MNX1, MOB1A, MOB1B, MOS, MPG, MPL, MRE11, MRTFA, MRTFB, MSH2, MSH3, MSH4, MSH6, MSI2, MST1, MST1R, MTAP, MTCP1, MTDH, MTOR, MUSK, MUTYH, MYB, MYBL1, MYBL2, MYBPC3, MYC, MYCL, MYCN, MYD88, MYH11, MYH7, MYL2, MYLK, MYOD1, NAB1, NAB2, NAT2, NBN, NCK1, NCK2, NCOA1, NCOA2, NCOA3, NCOA4, NCOR1, NCOR2, NCSTN, NDRG1, NEK1, NEK10, NEK11, NEK2, NEK3, NEK4, NEK5, NEK6, NEK7, NEK8, NEK9, NF1, NF2, NFATC1, NFATC2, NFATC3, NFATC4, NFE2L2, NFIA, NFIB, NFIC, NFIX, NFKB1, NFKB2, NFKBIA, NFKBIB, NFKBID, NFKBIE, NFKBIZ, NGF, NHP2, NIPBL, NKX2-1, NKX2-2, NKX2-3, NKX2-4, NKX2-5, NKX2-6, NKX2-8, NKX3-1, NKX3-2, NLRP1, NOD2, NONO, NOTCH1, NOTCH2, NOTCH3, NOTCH4, NPM1, NPR1, NQO1, NR0B1, NR3C1, NR3C2, NR4A1, NR4A2, NR4A3, NRAS, NRG1, NRG2, NRG3, NRG4, NRIP1, NRTN, NSD1, NSD2, NSD3, NT5C2, NTF3, NTF4, NTRK1, NTRK2, NTRK3, NUMB, NUMBL, NUP214, NUP93, NUP98, NUTM1, NUTM2A, NUTM2B, NUTM2F, NUTM2G, ODC1, OLIG2, OSMR, PAK1, PAK2, PAK3, PAK4, PAK5, PAK6, PALB2, PALLD, PARP1, PARP2, PARP4, PATZ1, PAX1, PAX2, PAX3, PAX4, PAX5, PAX6, PAX7, PAX8, PAX9, PAXIP1, PBRM1, PBX1, PBX2, PBX3, PBX4, PCBP1, PCSK9, PDCD1, PDCD1LG2, PDGFA, PDGFB, PDGFC, PDGFD, PDGFRA, PDGFRB, PDK1, PDPK1, PDS5A, PDS5B, PEAR1, PEG3, PGR, PHB1, PHF1, PHF2, PHF6, PHF8, PHIP, PHLPP1, PHLPP2, PHOX2A, PHOX2B, PICALM, PIK3C2A, PIK3C2B, PIK3C2G, PIK3C3, PIK3CA, PIK3CB, PIK3CD, PIK3CG, PIK3R1, PIK3R2, PIK3R3, PIK3R4, PIM1, PIM2, PIM3, PKHD1, PKP2, PLAG1, PLAGL1, PLAGL2, PLCG1, PLCG2, PLK1, PLK2, PLK3, PLK4, PML, PMS1, PMS2, PNRC1, POLD1, POLE, POR, POT1, POU2AF1, POU2F2, POU5F1, POU5F1B, POU5F2, POU6F1, POU6F2, PPARA, PPARD, PPARG, PPFIA1, PPM1D, PPP1R1C, PPP2R1A, PPP2R1B, PPP2R2B, PPP6C, PRCC, PRDM1, PRDM10, PRDM11, PRDM12, PRDM13, PRDM14, PRDM15, PRDM16, PRDM2, PRDM4, PRDM5, PRDM6, PRDM7, PRDM8, PRDM9, PREX2, PRF1, PRKACA, PRKACB, PRKAG2, PRKAR1A, PRKAR1B, PRKCI, PRKD1, PRKDC, PRKN, PRLR, PRMT1, PRMT2, PRMT3, PRMT5, PRMT6, PRMT7, PRMT8, PRPF6, PRRX1, PRRX2, PRSS1, PRSS3, PSEN1, PSEN2, PSIP1, PSPN, PTCH1, PTCH2, PTEN, PTGIS, PTGS1, PTGS2, PTK2, PTK2B, PTK6, PTK7, PTPN11, PTPN2, PTPN21, PTPN6, PTPRB, PTPRC, PTPRD, PTPRF, PTPRG, PTPRJ, PTPRK, PTPRM, PTPRQ, PTPRR, PTPRT, RAB23, RAB25, RABEP1, RAC1, RAC2, RAD21, RAD50, RAD51, RAD51AP1, RAD51B, RAD51C, RAD51D, RAD52, RAD54B, RAD54L, RAF1, RAP1GDS1, RARA, RARB, RARG, RASA1, RB1, RBM10, RBM14, RBM15, RBMX, RBMXL2, RBPJ, REC8, RECQL4, REL, RELA, RELB, RET, RHOA, RHOB, RHOH, RHOT1, RICTOR, RIPK1, RIPK2, RIPK3, RIPK4, RIT1, RNF213, RNF40, RNF43, ROBO2, ROCK1, ROCK2, ROR1, ROR2, ROS1, RPA1, RPL5, RPN1, RPS6KB1, RPS6KB2, RPTOR, RRM1, RSPO2, RSPO3, RUNX1, RUNX1T1, RUNX2, RUNX3, RUVBL1, RXRA, RYK, RYR1, RYR2, SAMD9, SAV1, SBDS, SCN5A, SDHA, SDHAF2, SDHB, SDHC, SDHD, SET, SETBP1, SETD1A, SETD1B, SETD2, SETD3, SETD4, SETD5, SETD6, SETD7, SETD9, SETDB1, SETDB2, SETMAR, SF1, SF3A1, SF3B1, SFPQ, SFRP1, SGK1, SGO1, SGO2, SH2B3, SH3GL1, SHB, SHC1, SHC2, SHC3, SHC4, SHH, SHOC2, SKI, SKIL, SKOR1, SKP2, SLC15A2, SLC19A1, SLC22A1, SLC22A2, SLC22A3, SLC22A6, SLC26A3, SLC47A1, SLC47A2, SLC6A3, SLC6A4, SLCO1A2, SLCO1B1, SLCO1B3, SLCO2B1, SLIT2, SLX4, SMAD1, SMAD2, SMAD3, SMAD4, SMAD5, SMAD6, SMAD7, SMAD9, SMARCA1, SMARCA2, SMARCA4, SMARCA5, SMARCB1, SMARCC1, SMARCD1, SMARCD2, SMARCD3, SMC1A, SMC1B, SMC2, SMC3, SMC4, SMC5, SMC6, SMCHD1, SMO, SMURF1, SMURF2, SMYD1, SMYD2, SMYD3, SMYD4, SMYD5, SOCS1, SOS1, SOS2, SOX1, SOX10, SOX17, SOX2, SOX21, SOX3, SOX8, SOX9, SP100, SP110, SP140, SP140L, SP3, SPDEF, SPEN, SPI1, SPIB, SPIC, SPOP, SPOPL, SPRED1, SPRED2, SPRED3, SPRY2, SPRY3, SRC, SRGAP3, SRMS, SRSF2, SS18, SS18L1, SSTR1, SSTR2, SSTR3, SSTR4, SSTR5, SSX1, SSX3, STAG1, STAG2, STARD3, STAT1, STAT2, STAT3, STAT4, STAT5A, STAT5B, STAT6, STK11, STK3, STK36, STK4, STYK1, SUFU, SULT1A1, SUV39H1, SUV39H2, SUZ12, SYK, SYNE1, TAF1, TAF15, TAF1L, TAL1, TAL2, TAOK1, TAOK2, TAOK3, TBC1D12, TBL1X, TBL1XR1, TBP, TBX18, TBX2, TBX22, TBX3, TBXAS1, TCF12, TCF3, TCF4, TCF7, TCF7L1, TCF7L2, TCL1A, TCL1B, TEAD1, TEAD2, TEAD3, TEAD4, TEC, TEF, TEK, TENM2, TENT5C, TERF1, TERT, TET1, TET2, TET3, TFE3, TFEB, TFEC, TFG, TGFB1, TGFB2, TGFBR1, TGFBR2, THPO, TIE1, TINF2, TLK1, TLK2, TLR1, TLR10, TLR2, TLR4, TLR5, TLR6, TLR7, TLR8, TLR9, TLX1, TLX2, TLX3, TMC6, TMC8, TMEM127, TMEM43, TMPRSS2, TNFAIP3, TNFRSF14, TNFRSF17, TNK1, TNK2, TNKS, TNKS2, TNNI3, TNNT2, TOP1, TOP2A, TOP2B, TP53, TP53BP1, TP63, TPM1, TPMT, TPTE, TPTE2, TRAF1, TRAF2, TRAF3, TRAF3IP2, TRAF3IP3, TRAF6, TRAF7, TRIB1, TRIB2, TRIB3, TRIM24, TRIM28, TRIM33, TRIM66, TRIO, TRRAP, TSC1, TSC2, TSHR, TSHZ3, TWIST2, TXK, TYK2, TYRO3, U2AF1, U2AF2, UBE2D1, UBE2D2, UBE4A, UBR5, UGT1A1, UGT1A4, UHRF1, UHRF2, USB1, USP9X, USP9Y, UTY, VAV1, VAV2, VAV3, VDR, VEGFA, VEGFB, VEGFC, VGLL1, VGLL2, VGLL3, VGLL4, VHLL, VKORC1, VTCN1, WAPL, WAS, WASL, WIF1, WNK1, WNK2, WNK3, WNK4, WNT1, WNT10A, WNT10B, WNT11, WNT16, WNT2, WNT2B, WNT3, WNT3A, WNT4, WNT5B, WNT6, WNT7A, WNT8A, WNT8B, WNT9A, WNT9B, WRN, WT1, XBP1, XIAP, XIRP2, XPA, XPC, XPO1, XRCC2, YAP1, YEATS4, YES1, YWHAB, YWHAE, YWHAQ, YWHAZ, YY1, ZAP70, ZBTB16, ZBTB20, ZBTB33, ZBTB5, ZBTB7B, ZC3H12A, ZC3H12D, ZC3H7B, ZCCHC7, ZEB2, ZFHX3, ZMYM3, ZMYND11, ZMYND8, ZNF217, ZNF384, ZNF423, ZNF444, ZNF471, ZNF521, ZNF607, ZNF639, ZNF668, ZNF703, ZNF704, ZNF750, ZNRF3, ZRSR2
